Gene lists read by software from the paper's tables and supplementary files (Rummagene). Names were converted to human gene symbols, whatever the organism studied; row order is not kept.

Genes (33): OSBP2, RBFOX1, ERBB4, NUP88, LUC7L2, GRID2, LRFN2, RFTN1, AGT, OR10G6, SYNE3, NSF, HOXC13, SLC19A1, PTGR3, UMAD1, RIPK4, TNKS, RAD51B, TMEM64, ARHGEF3, MAP3K7, PRUNE2, ANO2, CCL28, PLEKHA6, SGCG, SLC2A9, PRPF31, ANO1, ROBO2, EYA1, ADI1
Column: 12859_2018_2133_MOESM1_ESM.docx-0-Target_Name
Caption: with the Illumina MPS platform chemistry. In a stepwise manner, the target identification filter (79,**1**)  Table S1. Identity-Linked SNP and SNP Island Genomic Locations. Reported global allele frequencies are those represented within the 1000 Genomes Project Database. For SNP loci labeled NSV, no SNP variant was previously reported for that genomic location. Deletion events are represented as a dash (−). (DOCX 56 kb)

Paper: PMC5896139
